Paper: PMC11603191
Gene lists read by software from the paper's tables and supplementary files (Rummagene). Names were converted to human gene symbols, whatever the organism studied; row order is not kept.

Column: 41598_2024_79962_MOESM1_ESM.xlsx-Nematode_non-hox_functional_ann-Unnamed_1; 41598_2024_79962_MOESM1_ESM.xlsx-Nematode_non-hox_functional_ann-Unnamed_10
Genes (22): MFSD6, MATN4, PPP1R13B, TUSC3, SLC25A1, LIG4, MTX2, UPP1, DPP7, BAZ2B, ZMAT2, TBCC, TMEM65, SNRPG, MCOLN2, TBX10, LANCL3, FES, KYNU, PEX19, DDX51, PES1

Column: 41598_2024_79962_MOESM1_ESM.xlsx-Gordius_aquaticus_foreign_genes-Unnamed_8
Genes (165): RPL23A, HIBADH, KIDINS220, NMT1, CPS1, SRSF1, LNPK, UBR5, IGBP1, ACE, ATP1A1, PELI2, ACBD3, BIN1, RBM42, RHBDD1, BRAF, HNRNPAB, POLD1, MAST4, KDM1B, EIF3I, TMCC1, MAPK11, STAT5B, MCM8, KRR1, DLX5, MLEC, SGK1, HSDL2, ZPR1, TMEM87B, ACVR1C, PA2G4, DPH6, TNPO1, JADE3, HDAC2, HIBCH, PTBP2, PSMC4, HOXC4, RPLP1, FECH, DDX20, MFSD6, EXT1, OXCT1, RPN2, MYO1H, MYH9, TGS1, SLC39A6, RAD50, RRM2B, FAN1, ACSS3, PSMA2, NAA20, ROCK2, RIOK1, CYP27B1, DHX34, UTP15, GPATCH11, DNPEP, NNT, PPIE, PSMC1, ATIC, CBLB, RINT1, HGFAC, COQ2, SF3B2, BMPR2, CACTIN, NPR1, TGFBR1, TMTC3, ARHGAP21, GOSR2, OPA3, PDIA6, MYL6, DYRK1A, ABCG4, KCNK12, TBC1D1, SPR, TAF6, DDX6, THG1L, SMAP1, EIF3L, STX17, SLC52A2, PLK4, PRKX, PSMD3, STRADA, NLK, METTL15, LASP1, ITPK1, ERCC2, UBASH3B, LMLN, BLOC1S1, RPS19, CDK2, TSLIG3A, SLC30A6, SLC7A6, SELENOI, RPS20, MRPL43, U2AF1, YME1L1, SLC25A32, UBE4A, COPS2, RPAP2, UBR1, HSPA8, CNTNAP1, RCC1, GLDC, TMPRSS7, UBR2, TMEM87A, ARCN1, SLC34A2, SRP54, LBR, DDX1, DEK, MTMR2, STAM2, HNRNPM, OTUB1, NOVA1, COPA, IDUA, GOSR1, CLUH, COQ5, SULT1B1, CDC14A, PHB1, MYO1D, MTA1, SERINC3, SNRPA1, ESYT3, TXNL4A, NUDT14, SLC5A3, CA5A, PSMB2, DPH1, PPP4C, POFUT2, PELO

Column: 41598_2024_79962_MOESM1_ESM.xlsx-Gordionus_montsenyensis_foreign-Unnamed_8
Genes (50): MDH2, PRPF3, PPP2R1B, SF3B2, POU2F1, NNT, DDX6, GBA1, JAK2, ATP1A3, COPA, BCS1L, GRAMD1B, ITGB1, ACBD3, IDH2, CORO2A, PAX6, CHCHD4, CHMP5, MTMR2, SKIC2, CUL1, INTS3, PELO, SPOPL, SCG5, ETFA, CWC27, SLC7A6, FBL, CERT1, SPTBN1, IMPDH2, CDC27, DRGX, BARX1, KAT2A, ATP1A1, BTBD17, EXT1, PPP4C, BRAF, ETFDH, ATP1A2, HOXC4, NHLH1, KIF22, NLK, SLC7A5

Column: 41598_2024_79962_MOESM1_ESM.xlsx-Acutogordius_australiensis_non--Unnamed_8
Genes (118): CUL1, MOB1B, WNT5B, NSF, ATP6V0C, PM20D1, GET4, SF1, MTRF1L, SGPL1, STX6, RABGGTB, SCOC, VENTX, GNB5, PRPF38B, TOM1L2, TPD52L2, SAMHD1, EP400, TOP1, TOB1, TTC4, POLK, ATP5F1A, XRCC6, ISCU, PRP4K, DEK, CBR3, SRRM1, LIG4, EIF2B2, LMBR1, FERRY3, TAMM41, GTF2H2, CCT5, ASS1, CYB561D2, RTEL1, ISL2, DHRS11, CSNK1G1, GPAT4, RYR2, SULT1B1, IDI1, UFD1, JADE2, ABHD16A, SGCD, EZH1, IDH2, AP3B2, VPS39, NDUFS1, COPA, HES1, RGS9, SAP30BP, RPS5, EIF3I, SYF2, RIOK1, HSDL2, SGTB, GTPBP4, USP36, TMEM184C, LAMC3, SEC22B, PDSS1, SQLE, GABRA4, ATP6V0B, NSUN4, RAB37, WNT2B, MRPS7, MRM1, DNAJC5B, DCAF7, GOT1, RPN2, STAG2, OGDHL, LRBA, SNX13, DDI2, RASEF, SPTBN1, PPME1, CHIA, TOMM40, RXRA, NELFA, TMPRSS6, SUPT5H, STT3B, ASPG, IMP4, SF3A2, FKBP4, SIRT1, TMA16, NR2E3, EXOC1, NPR2, IMMP2L, BIN1, ODR4, ERP44, HEXB, ETFA, TMED7, GRIN2B, FIG4
